Gene lists read by software from the paper's tables and supplementary files (Rummagene). Names were converted to human gene symbols, whatever the organism studied; row order is not kept.

Genes (19): ATP1B1 CEP15 CYP1B1 EFHD1 EMP1 FCER2 GNLY GZMH HOPX KIAA1671 MCOLN2 MT1A MT1E MT2A MYB PARPBP PRDM1 TIMD4 TNFSF13B
Column: ana0075-0127.nxml--Symbol
Caption: Genes Most Differentially Expressed in Metachromatic Leukodystrophy Patients Compared to Age- and Sex-Matched ControlsMT1ATIMD4MT2AMT1EC3orf14C20orf127ATP1B1KIAA1671RN7SKMTECYP1B1TNFSF13BFCER2EMP1MCOLN2EFHD1PRDM1MYBHOPXGZMHHS.390407C12orf48GNLY

Paper: PMC4237725
